Paper: PMC10656693
Gene lists read by software from the paper's tables and supplementary files (Rummagene). Names were converted to human gene symbols, whatever the organism studied; row order is not kept.

Column: fonc-13-1275076.nxml--Target_Antigen
Caption: mediated by co-stimulatory molecules, often derived from the CD28 or TNFR gene family ( **Table 1**)  CAR-NK platforms to target liquid tumorsCD138CS1NKG2DBCMABCMAGPRC5DGPRC5DCD38CD5CD19FLT3CD20CD38CD4
Genes (9): CD19, CD38, CD4, CD5, FLT3, GPRC5D, KLRK1, SDC1, TNFRSF17
